Paper: PMC4761468
Source: Rummagene, which extracts columns of genes from supplementary tables. Genes are given as human symbols even where the study used another organism, and not in the table's order.

Column: v1.xml-Table_1-ccA
Genes (12): ARNT, BNIP3L, CDH5, CFAP68, EHBP1, EPAS1, ESD, FZD1, GIPC2, LEPROTL1, MAOB, MAPT

Column: v1.xml-Table_1-ccB
Genes (12): NRP1, PDGFD, PHYH, PRKAA2, RGS5, SLC4A4, SPRYD7, ST13, STK32B, TCEA3, TLR3, VCAM1

Column: v1.xml-Table_1-Unnamed_2
Genes (9): CCNO, FOXM1, GALNT10, GALNT4, KCNN4, MOXD1, ROR2, SERPINA3, SLC4A3
